Paper: PMC12495008
Source: Rummagene, which extracts columns of genes from supplementary tables. Genes are given as human symbols even where the study used another organism, and not in the table's order.

Column: 12672_2025_Article_3663.nxml-Table_1-Lactylation_transferase
Genes (5): EP300, KAT7, KAT8, AARS2, AARS1

Column: 12672_2025_Article_3663.nxml-Table_2-Delactylases
Genes (8): SIRT3, HDAC1, HDAC8, HDAC6, HDAC3, SIRT1, SIRT2, HDAC2
